Paper: PMC7378165
Gene lists read by software from the paper's tables and supplementary files (Rummagene). Names were converted to human gene symbols, whatever the organism studied; row order is not kept.

Column: 41598_2020_Article_69082.nxml--Pathway
Caption: Upregulations of the PD-**1**  Survival comparison according to the expression level of immune pathway-related genes that are upregulated in melanoma tissues than normal skin tissues and affect survival according to the expression levelObserved deaths (no.)PD-1 signaling (R-HSA-389948)HLA-DRB1HLA-DRAHLA-DPA1HLA-DRB5HLA-DQB1CD3EHLA-DQA1CD4HLA-DQA2IFN-γ signaling (R-HSA-877300)GBP1GBP5HLA-DPB1IRF1ICAM1OAS1OAS2IRF8VCAM1IFI30IFN-α/β signaling (R-HSA-909733)PSMB8IFIT3IFI27IFI35IFIT1
Genes (24): IFI27, HLA-DPB1, IFIT3, HLA-DPA1, HLA-DQA1, HLA-DRB1, CD3E, OAS1, IRF1, ICAM1, GBP5, HLA-DQB1, VCAM1, GBP1, HLA-DRB5, IFI35, IRF8, HLA-DQA2, IFIT1, HLA-DRA, CD4, PSMB8, OAS2, IFI30
